Paper: PMC9436567
Source: Rummagene, which extracts columns of genes from supplementary tables. Genes are given as human symbols even where the study used another organism, and not in the table's order.

Column: CMMM2022-4261329.nxml--Gene_symbol
Caption: cg06506470, cg09558315, cg06373660, cg17737409, cg21577036, and cg22337438 were screened in SKCM (Figure 7(c) and **Table 1**  Detailed information of filtered CpG sitesEN2EMX2AL049874.3SDK1EVCAL590807.1GALNT2AC091167.6NLRP12
Genes (6): EN2 GALNT2 EVC EMX2 NLRP12 SDK1
